Paper: PMC9122932 (part 16 of 23)
Gene lists read by software from the paper's tables and supplementary files (Rummagene). Names were converted to human gene symbols, whatever the organism studied; row order is not kept.

Column: 41598_2022_12610_MOESM2_ESM.xlsx-Supplementary_Table_S11-Unnamed_227
Caption: of patients in the BKT cohort are shown in Table 1 and Supplementary Table **S1**  Supplementary Tables
Genes (9): CLEC5A, AKT1S1, TP53BP2, MAPK8IP1, AVP, CTNNA1, GZMA, JUN, ZFP36L1

Column: 41598_2022_12610_MOESM2_ESM.xlsx-Supplementary_Table_S11-Unnamed_228
Caption: of patients in the BKT cohort are shown in Table 1 and Supplementary Table **S1**  Supplementary Tables
Genes (9): GZMB, KDM2B, STAT1, TP73, CTNNB1, KRT8, NUP62, FAIM, BAG5

Column: 41598_2022_12610_MOESM2_ESM.xlsx-Supplementary_Table_S11-Unnamed_229
Caption: of patients in the BKT cohort are shown in Table 1 and Supplementary Table **S1**  Supplementary Tables
Genes (9): GZMK, TP63, SIK1, ZFP36L2, KRT18, SLC7A11, PPP2R1A, CD44, TPT1

Column: 41598_2022_12610_MOESM2_ESM.xlsx-Supplementary_Table_S11-Unnamed_230
Caption: of patients in the BKT cohort are shown in Table 1 and Supplementary Table **S1**  Supplementary Tables
Genes (9): TRAF2, XCL2, ANXA1, FADD, SGK3, INCA1, PPP2R1B, HERPUD1, CTSB

Column: 41598_2022_12610_MOESM2_ESM.xlsx-Supplementary_Table_S11-Unnamed_231
Caption: of patients in the BKT cohort are shown in Table 1 and Supplementary Table **S1**  Supplementary Tables
Genes (9): GFRAL, CD74, AIPL1, HBA1, SYK, UBB, CTSD, NRP1, FBXW7

Column: 41598_2022_12610_MOESM2_ESM.xlsx-Supplementary_Table_S11-Unnamed_232
Caption: of patients in the BKT cohort are shown in Table 1 and Supplementary Table **S1**  Supplementary Tables
Genes (9): ADAM17, ZSWIM2, LAMP1, VDAC2, HBA2, FKBP8, RB1CC1, SYNGAP1, PPP3CC

Column: 41598_2022_12610_MOESM2_ESM.xlsx-Supplementary_Table_S11-Unnamed_233
Caption: of patients in the BKT cohort are shown in Table 1 and Supplementary Table **S1**  Supplementary Tables
Genes (8): ALKBH1, CTSH, LCK, WFS1, HBB, CRIPTO, ALOX12, PPP3R1

Column: 41598_2022_12610_MOESM2_ESM.xlsx-Supplementary_Table_S11-Unnamed_234
Caption: of patients in the BKT cohort are shown in Table 1 and Supplementary Table **S1**  Supplementary Tables
Genes (7): LCN2, HTT, THBS1, GDF7, FXN, CDK5R1, XBP1

Column: 41598_2022_12610_MOESM2_ESM.xlsx-Supplementary_Table_S11-Unnamed_235
Caption: of patients in the BKT cohort are shown in Table 1 and Supplementary Table **S1**  Supplementary Tables
Genes (8): ANXA5, TMSB4X, PELI3, STRADB, ZPR1, LGALS3, XPA, CTSZ

Column: 41598_2022_12610_MOESM2_ESM.xlsx-Supplementary_Table_S11-Unnamed_236
Caption: of patients in the BKT cohort are shown in Table 1 and Supplementary Table **S1**  Supplementary Tables
Genes (8): LGALS9, CX3CR1, NAE1, MTOR, HIP1, PRKCD, PTTG1IP, TNF

Column: 41598_2022_12610_MOESM2_ESM.xlsx-Supplementary_Table_S11-Unnamed_237
Caption: of patients in the BKT cohort are shown in Table 1 and Supplementary Table **S1**  Supplementary Tables
Genes (8): SELENOS, TMEM109, ABL1, TNFAIP3, UBE2M, DAB2IP, LMNA, HLA-G

Column: 41598_2022_12610_MOESM2_ESM.xlsx-Supplementary_Table_S11-Unnamed_238
Caption: of patients in the BKT cohort are shown in Table 1 and Supplementary Table **S1**  Supplementary Tables
Genes (7): CHAC1, HMGB1, MAPK7, TNFRSF1A, SH3RF2, FYN, AIFM1

Column: 41598_2022_12610_MOESM2_ESM.xlsx-Supplementary_Table_S11-Unnamed_239
Caption: of patients in the BKT cohort are shown in Table 1 and Supplementary Table **S1**  Supplementary Tables
Genes (8): TNFRSF1B, IFI6, CHCHD10, PLEKHF1, HMGCR, MAPK8, CRLF1, CYLD

Column: 41598_2022_12610_MOESM2_ESM.xlsx-Supplementary_Table_S11-Unnamed_240
Caption: of patients in the BKT cohort are shown in Table 1 and Supplementary Table **S1**  Supplementary Tables
Genes (8): MPV17L, HMOX1, TRAF1, LTBR, CYP1B1, BAG6, MAPK9, FOXQ1

Column: 41598_2022_12610_MOESM2_ESM.xlsx-Supplementary_Table_S11-Unnamed_241
Caption: of patients in the BKT cohort are shown in Table 1 and Supplementary Table **S1**  Supplementary Tables
Genes (7): HDAC4, ATAD5, GIMAP8, FOXA1, TRAF2, MAP2K5, RNF144B

Column: 41598_2022_12610_MOESM2_ESM.xlsx-Supplementary_Table_S11-Unnamed_242
Caption: of patients in the BKT cohort are shown in Table 1 and Supplementary Table **S1**  Supplementary Tables
Genes (7): KIF14, ZNF746, ASAH2, ELL3, APAF1, GABRA5, TRAF3

Column: 41598_2022_12610_MOESM2_ESM.xlsx-Supplementary_Table_S11-Unnamed_243
Caption: of patients in the BKT cohort are shown in Table 1 and Supplementary Table **S1**  Supplementary Tables
Genes (7): CDC34, LOC102724197, CUL5, HOXA5, AGR3, GABRB2, PSEN1

Column: 41598_2022_12610_MOESM2_ESM.xlsx-Supplementary_Table_S11-Unnamed_244
Caption: of patients in the BKT cohort are shown in Table 1 and Supplementary Table **S1**  Supplementary Tables
Genes (7): APBB1, CDC42, TRIM39, SGPP1, AARS1, GABRB3, TNFSF4

Column: 41598_2022_12610_MOESM2_ESM.xlsx-Supplementary_Table_S11-Unnamed_245
Caption: of patients in the BKT cohort are shown in Table 1 and Supplementary Table **S1**  Supplementary Tables
Genes (6): APBB2, MEIS3, DAB2, HYPK, CASP2, TNFRSF4

Column: 41598_2022_12610_MOESM2_ESM.xlsx-Supplementary_Table_S11-Unnamed_246
Caption: of patients in the BKT cohort are shown in Table 1 and Supplementary Table **S1**  Supplementary Tables
Genes (6): APC, ACOD1, BCL2L12, MFF, DAD1, DSTYK

Column: 41598_2022_12610_MOESM2_ESM.xlsx-Supplementary_Table_S11-Unnamed_247
Caption: of patients in the BKT cohort are shown in Table 1 and Supplementary Table **S1**  Supplementary Tables
Genes (6): CASP3, HP, FBXO7, VCAM1, ACKR3, DAP

Column: 41598_2022_12610_MOESM2_ESM.xlsx-Supplementary_Table_S11-Unnamed_248
Caption: of patients in the BKT cohort are shown in Table 1 and Supplementary Table **S1**  Supplementary Tables
Genes (6): TRPV1, TNFAIP8, HPGD, PAK5, CASP4, DAPK1

Column: 41598_2022_12610_MOESM2_ESM.xlsx-Supplementary_Table_S11-Unnamed_249
Caption: of patients in the BKT cohort are shown in Table 1 and Supplementary Table **S1**  Supplementary Tables
Genes (6): NME5, ZFP36, DAPK3, PSMD10, HPR, PRDX5

Column: 41598_2022_12610_MOESM2_ESM.xlsx-Supplementary_Table_S11-Unnamed_250
Caption: of patients in the BKT cohort are shown in Table 1 and Supplementary Table **S1**  Supplementary Tables
Genes (5): SPOP, HRG, SIN3A, BAD, DAXX

Column: 41598_2022_12610_MOESM2_ESM.xlsx-Supplementary_Table_S11-Unnamed_251
Caption: of patients in the BKT cohort are shown in Table 1 and Supplementary Table **S1**  Supplementary Tables
Genes (7): CARD14, PRMT2, PTEN, SMAD3, ZNF385A, CASP9, DBH

Column: 41598_2022_12610_MOESM2_ESM.xlsx-Supplementary_Table_S11-Unnamed_252
Caption: of patients in the BKT cohort are shown in Table 1 and Supplementary Table **S1**  Supplementary Tables
Genes (7): PTGS2, HSF1, CALCA, DEDD2, KANK2, TMEM117, ARRB2

Column: 41598_2022_12610_MOESM2_ESM.xlsx-Supplementary_Table_S11-Unnamed_253
Caption: of patients in the BKT cohort are shown in Table 1 and Supplementary Table **S1**  Supplementary Tables
Genes (7): DNAJA1, AP2B1, MAGEA3, HIGD1A, BIRC6, ZC3H12A, STK24

Column: 41598_2022_12610_MOESM2_ESM.xlsx-Supplementary_Table_S11-Unnamed_254
Caption: of patients in the BKT cohort are shown in Table 1 and Supplementary Table **S1**  Supplementary Tables
Genes (7): MAL, ACTN4, WDR35, COA8, HSPD1, NOC2L, DCC

Column: 41598_2022_12610_MOESM2_ESM.xlsx-Supplementary_Table_S11-Unnamed_255
Caption: of patients in the BKT cohort are shown in Table 1 and Supplementary Table **S1**  Supplementary Tables
Genes (7): SH3RF1, TCL1A, MAZ, DDB1, NCK2, GAS6, HSPE1

Column: 41598_2022_12610_MOESM2_ESM.xlsx-Supplementary_Table_S11-Unnamed_256
Caption: of patients in the BKT cohort are shown in Table 1 and Supplementary Table **S1**  Supplementary Tables
Genes (7): MCL1, GADD45A, PTPN1, GATA1, IAPP, SYVN1, DCSTAMP

Column: 41598_2022_12610_MOESM2_ESM.xlsx-Supplementary_Table_S11-Unnamed_257
Caption: of patients in the BKT cohort are shown in Table 1 and Supplementary Table **S1**  Supplementary Tables
Genes (7): ADAMTS12, DYRK2, PTPN2, MDM2, HCAR2, GATA2, DDIT3

Column: 41598_2022_12610_MOESM2_ESM.xlsx-Supplementary_Table_S11-Unnamed_258
Caption: of patients in the BKT cohort are shown in Table 1 and Supplementary Table **S1**  Supplementary Tables
Genes (7): SHARPIN, GATA3, DDX3X, CUL4A, ID3, MAP3K5, BAK1

Column: 41598_2022_12610_MOESM2_ESM.xlsx-Supplementary_Table_S11-Unnamed_259
Caption: of patients in the BKT cohort are shown in Table 1 and Supplementary Table **S1**  Supplementary Tables
Genes (7): CCAR2, CUL3, TLE5, KITLG, GATA4, ACER2, CASP1

Column: 41598_2022_12610_MOESM2_ESM.xlsx-Supplementary_Table_S11-Unnamed_260
Caption: of patients in the BKT cohort are shown in Table 1 and Supplementary Table **S1**  Supplementary Tables
Genes (7): IFIT2, PTPRC, CUL2, MIF, RASSF6, PLVAP, GATA6

Column: 41598_2022_12610_MOESM2_ESM.xlsx-Supplementary_Table_S11-Unnamed_261
Caption: of patients in the BKT cohort are shown in Table 1 and Supplementary Table **S1**  Supplementary Tables
Genes (7): BAX, MLH1, FGF20, CASP3, IFNB1, CUL1, DFFA

Column: 41598_2022_12610_MOESM2_ESM.xlsx-Supplementary_Table_S11-Unnamed_262
Caption: of patients in the BKT cohort are shown in Table 1 and Supplementary Table **S1**  Supplementary Tables
Genes (7): GSDME, CCDC3, IFNG, MMP9, FBH1, QARS1, GBA1

Column: 41598_2022_12610_MOESM2_ESM.xlsx-Supplementary_Table_S11-Unnamed_263
Caption: of patients in the BKT cohort are shown in Table 1 and Supplementary Table **S1**  Supplementary Tables
Genes (7): IGF2R, PTCRA, MNT, RAD9A, MAEL, FGF21, CASP4

Column: 41598_2022_12610_MOESM2_ESM.xlsx-Supplementary_Table_S11-Unnamed_264
Caption: of patients in the BKT cohort are shown in Table 1 and Supplementary Table **S1**  Supplementary Tables
Genes (7): HYAL3, MSH2, RAF1, IGFBP3, DHCR24, YBX3, GCG

Column: 41598_2022_12610_MOESM2_ESM.xlsx-Supplementary_Table_S11-Unnamed_265
Caption: of patients in the BKT cohort are shown in Table 1 and Supplementary Table **S1**  Supplementary Tables
Genes (7): RB1, LGALS12, CASP8, CCN1, MSX1, NUPR1, DHODH

Column: 41598_2022_12610_MOESM2_ESM.xlsx-Supplementary_Table_S11-Unnamed_266
Caption: of patients in the BKT cohort are shown in Table 1 and Supplementary Table **S1**  Supplementary Tables
Genes (7): TXNDC17, AATF, CAV1, MUC1, BCL2, FAS, NQO1

Column: 41598_2022_12610_MOESM2_ESM.xlsx-Supplementary_Table_S11-Unnamed_267
Caption: of patients in the BKT cohort are shown in Table 1 and Supplementary Table **S1**  Supplementary Tables
Genes (7): SPPL2A, DLX1, RELA, FASLG, ATF3, PRKRA, GREM1

Column: 41598_2022_12610_MOESM2_ESM.xlsx-Supplementary_Table_S11-Unnamed_268
Caption: of patients in the BKT cohort are shown in Table 1 and Supplementary Table **S1**  Supplementary Tables
Genes (7): ATF4, RET, MAP4K3, GDNF, DNM2, TP63, IL6

Column: 41598_2022_12610_MOESM2_ESM.xlsx-Supplementary_Table_S11-Unnamed_269
Caption: of patients in the BKT cohort are shown in Table 1 and Supplementary Table **S1**  Supplementary Tables
Genes (7): CXCR2, IKBKG, DNMT1, BECN1, BCL2L1, NBN, GHSR

Column: 41598_2022_12610_MOESM2_ESM.xlsx-Supplementary_Table_S11-Unnamed_270
Caption: of patients in the BKT cohort are shown in Table 1 and Supplementary Table **S1**  Supplementary Tables
Genes (7): BCL2L2, URI1, IL10, YBX3, BEX3, NCK1, DNMT3A

Column: 41598_2022_12610_MOESM2_ESM.xlsx-Supplementary_Table_S11-Unnamed_271
Caption: of patients in the BKT cohort are shown in Table 1 and Supplementary Table **S1**  Supplementary Tables
Genes (7): IL12A, DPEP1, FOXB1, MADD, ATM, RPL11, TNFRSF10B

Column: 41598_2022_12610_MOESM2_ESM.xlsx-Supplementary_Table_S11-Unnamed_272
Caption: of patients in the BKT cohort are shown in Table 1 and Supplementary Table **S1**  Supplementary Tables
Genes (7): DRD2, VNN1, LAMP3, IL12B, NDUFS3, RPL26, TNFSF11

Column: 41598_2022_12610_MOESM2_ESM.xlsx-Supplementary_Table_S11-Unnamed_273
Caption: of patients in the BKT cohort are shown in Table 1 and Supplementary Table **S1**  Supplementary Tables
Genes (7): HYAL2, FOXP1, RPS3, NF1, DRD3, IDO1, NOL3

Column: 41598_2022_12610_MOESM2_ESM.xlsx-Supplementary_Table_S11-Unnamed_274
Caption: of patients in the BKT cohort are shown in Table 1 and Supplementary Table **S1**  Supplementary Tables
Genes (7): BRSK2, TRADD, AGT, RPS6KB1, CACYBP, INHBA, NFATC4

Column: 41598_2022_12610_MOESM2_ESM.xlsx-Supplementary_Table_S11-Unnamed_275
Caption: of patients in the BKT cohort are shown in Table 1 and Supplementary Table **S1**  Supplementary Tables
Genes (7): NFE2L2, TNFRSF25, INHBB, BMF, RPS7, TSC22D3, PRELID1

Column: 41598_2022_12610_MOESM2_ESM.xlsx-Supplementary_Table_S11-Unnamed_276
Caption: of patients in the BKT cohort are shown in Table 1 and Supplementary Table **S1**  Supplementary Tables
Genes (7): DUSP1, INPP5D, BDKRB2, NGF, RIPK1, ZNF622, CHMP2A

Column: 41598_2022_12610_MOESM2_ESM.xlsx-Supplementary_Table_S11-Unnamed_277
Caption: of patients in the BKT cohort are shown in Table 1 and Supplementary Table **S1**  Supplementary Tables
Genes (7): NKX3-1, PDX1, PDCD4, TNFSF14, BDNF, DUSP6, CREB3L1

Column: 41598_2022_12610_MOESM2_ESM.xlsx-Supplementary_Table_S11-Unnamed_278
Caption: of patients in the BKT cohort are shown in Table 1 and Supplementary Table **S1**  Supplementary Tables
Genes (7): AIFM1, TNFSF13, ITGA6, S100A8, NMT1, KLHL20, AGTR2

Column: 41598_2022_12610_MOESM2_ESM.xlsx-Supplementary_Table_S11-Unnamed_279
Caption: of patients in the BKT cohort are shown in Table 1 and Supplementary Table **S1**  Supplementary Tables
Genes (7): ARHGEF2, IRF5, GCLC, TNFSF12, E2F1, S100A9, NONO

Column: 41598_2022_12610_MOESM2_ESM.xlsx-Supplementary_Table_S11-Unnamed_280
Caption: of patients in the BKT cohort are shown in Table 1 and Supplementary Table **S1**  Supplementary Tables
Genes (7): GCLM, ITGA1, TNFSF9, BID, NHERF1, E2F3, NOS3

Column: 41598_2022_12610_MOESM2_ESM.xlsx-Supplementary_Table_S11-Unnamed_281
Caption: of patients in the BKT cohort are shown in Table 1 and Supplementary Table **S1**  Supplementary Tables
Genes (7): EIF2AK3, ADAM9, ITGA4, ECT2, ATP2A1, CX3CL1, TOX3

Column: 41598_2022_12610_MOESM2_ESM.xlsx-Supplementary_Table_S11-Unnamed_282
Caption: of patients in the BKT cohort are shown in Table 1 and Supplementary Table **S1**  Supplementary Tables
Genes (7): ITGAM, NR4A2, GLI2, BIK, MAPK8IP1, LPAR1, TNFRSF14

Column: 41598_2022_12610_MOESM2_ESM.xlsx-Supplementary_Table_S11-Unnamed_283
Caption: of patients in the BKT cohort are shown in Table 1 and Supplementary Table **S1**  Supplementary Tables
Genes (7): OPA1, GLI3, ITGB1, BAG5, EDN1, CXCL12, TNFRSF6B

Column: 41598_2022_12610_MOESM2_ESM.xlsx-Supplementary_Table_S11-Unnamed_284
Caption: of patients in the BKT cohort are shown in Table 1 and Supplementary Table **S1**  Supplementary Tables
Genes (7): ITGB2, CD44, P2RX4, FIGNL1, GLO1, EDNRB, TNFRSF18

Column: 41598_2022_12610_MOESM2_ESM.xlsx-Supplementary_Table_S11-Unnamed_285
Caption: of patients in the BKT cohort are shown in Table 1 and Supplementary Table **S1**  Supplementary Tables
Genes (7): TNFRSF11A, EEF1A2, MOAP1, P2RX7, IKBKE, HTRA2, JAK2

Column: 41598_2022_12610_MOESM2_ESM.xlsx-Supplementary_Table_S11-Unnamed_286
Caption: of patients in the BKT cohort are shown in Table 1 and Supplementary Table **S1**  Supplementary Tables
Genes (7): JUN, SPHK1, GNAI2, PPM1F, P4HB, TMBIM1, HIGD2A

Column: 41598_2022_12610_MOESM2_ESM.xlsx-Supplementary_Table_S11-Unnamed_287
Caption: of patients in the BKT cohort are shown in Table 1 and Supplementary Table **S1**  Supplementary Tables
Genes (7): HERPUD1, GNAI3, AGO4, TAX1BP1, KCNK2, SFPQ, RRM2B

Column: 41598_2022_12610_MOESM2_ESM.xlsx-Supplementary_Table_S11-Unnamed_288
Caption: of patients in the BKT cohort are shown in Table 1 and Supplementary Table **S1**  Supplementary Tables
Genes (7): SFRP1, G0S2, KCNMA1, GNRH1, CPNE1, CD74, EFNA1

Column: 41598_2022_12610_MOESM2_ESM.xlsx-Supplementary_Table_S11-Unnamed_289
Caption: of patients in the BKT cohort are shown in Table 1 and Supplementary Table **S1**  Supplementary Tables
Genes (7): SFN, H2BC11, EFNB2, KNG1, SERPINE1, BCLAF1, SFRP2

Column: 41598_2022_12610_MOESM2_ESM.xlsx-Supplementary_Table_S11-Unnamed_290
Caption: of patients in the BKT cohort are shown in Table 1 and Supplementary Table **S1**  Supplementary Tables
Genes (7): RHOA, TNFSF18, EGFR, ANGPT1, PAK2, MELK, SIAH1

Column: 41598_2022_12610_MOESM2_ESM.xlsx-Supplementary_Table_S11-Unnamed_291
Caption: of patients in the BKT cohort are shown in Table 1 and Supplementary Table **S1**  Supplementary Tables
Genes (6): SIAH2, MAP3K14, RHOB, EGR1, PRKN, DLL1

Column: 41598_2022_12610_MOESM2_ESM.xlsx-Supplementary_Table_S11-Unnamed_292
Caption: of patients in the BKT cohort are shown in Table 1 and Supplementary Table **S1**  Supplementary Tables
Genes (6): OTULIN, PAWR, DEPTOR, GPR37, EGR3, INCA1

Column: 41598_2022_12610_MOESM2_ESM.xlsx-Supplementary_Table_S11-Unnamed_293
Caption: of patients in the BKT cohort are shown in Table 1 and Supplementary Table **S1**  Supplementary Tables
Genes (6): EIF2S1, FIS1, CLDN1, SCIMP, MARCHF7, GRK5

Column: 41598_2022_12610_MOESM2_ESM.xlsx-Supplementary_Table_S11-Unnamed_294
Caption: of patients in the BKT cohort are shown in Table 1 and Supplementary Table **S1**  Supplementary Tables
Genes (6): USP27X, ARHGEF2, GPX1, PAM16, SKIL, ANO6

Column: 41598_2022_12610_MOESM2_ESM.xlsx-Supplementary_Table_S11-Unnamed_295
Caption: of patients in the BKT cohort are shown in Table 1 and Supplementary Table **S1**  Supplementary Tables
Genes (6): EIF4G1, CD14, TXNDC12, PINK1, LCK, GPX4

Column: 41598_2022_12610_MOESM2_ESM.xlsx-Supplementary_Table_S11-Unnamed_296
Caption: of patients in the BKT cohort are shown in Table 1 and Supplementary Table **S1**  Supplementary Tables
Genes (6): RPS27L, LDHA, GRN, BMP4, AIF1, ADIPOQ

Column: 41598_2022_12610_MOESM2_ESM.xlsx-Supplementary_Table_S11-Unnamed_297
Caption: of patients in the BKT cohort are shown in Table 1 and Supplementary Table **S1**  Supplementary Tables
Genes (6): LEP, DCPS, NDUFA13, CD27, BMP5, ELK1

Column: 41598_2022_12610_MOESM2_ESM.xlsx-Supplementary_Table_S11-Unnamed_298
Caption: of patients in the BKT cohort are shown in Table 1 and Supplementary Table **S1**  Supplementary Tables
Genes (6): TMEM14A, DDX47, LGALS9, TNFRSF8, BMPR1B, FLCN

Column: 41598_2022_12610_MOESM2_ESM.xlsx-Supplementary_Table_S11-Unnamed_299
Caption: of patients in the BKT cohort are shown in Table 1 and Supplementary Table **S1**  Supplementary Tables
Genes (5): TNFSF8, SNAI2, SHISA5, PDE12, GRIK2

Column: 41598_2022_12610_MOESM2_ESM.xlsx-Supplementary_Table_S11-Unnamed_300
Caption: of patients in the BKT cohort are shown in Table 1 and Supplementary Table **S1**  Supplementary Tables
Genes (6): CTTN, HIPK2, CHCHD10, AIM2, TNFRSF12A, SNAI1

Column: 41598_2022_12610_MOESM2_ESM.xlsx-Supplementary_Table_S11-Unnamed_301
Caption: of patients in the BKT cohort are shown in Table 1 and Supplementary Table **S1**  Supplementary Tables
Genes (6): GRIN1, PSMF1, TRIAP1, EN1, LRP1, BNIP3

Column: 41598_2022_12610_MOESM2_ESM.xlsx-Supplementary_Table_S11-Unnamed_302
Caption: of patients in the BKT cohort are shown in Table 1 and Supplementary Table **S1**  Supplementary Tables
Genes (6): GRINA, GSKIP, EN2, BAG4, SOD1, LTA

Column: 41598_2022_12610_MOESM2_ESM.xlsx-Supplementary_Table_S11-Unnamed_303
Caption: of patients in the BKT cohort are shown in Table 1 and Supplementary Table **S1**  Supplementary Tables
Genes (6): ZC3HC1, ENDOG, SOD2, NR1D1, LTBR, CHMP4A

Column: 41598_2022_12610_MOESM2_ESM.xlsx-Supplementary_Table_S11-Unnamed_304
Caption: of patients in the BKT cohort are shown in Table 1 and Supplementary Table **S1**  Supplementary Tables
Genes (6): ENO1, LTK, SLC25A4, BOK, PIAS4, CD40

Column: 41598_2022_12610_MOESM2_ESM.xlsx-Supplementary_Table_S11-Unnamed_305
Caption: of patients in the BKT cohort are shown in Table 1 and Supplementary Table **S1**  Supplementary Tables
Genes (6): LYN, SLC25A5, SP100, TAF9B, CD40LG, EPHA7

Column: 41598_2022_12610_MOESM2_ESM.xlsx-Supplementary_Table_S11-Unnamed_306
Caption: of patients in the BKT cohort are shown in Table 1 and Supplementary Table **S1**  Supplementary Tables
Genes (5): SRC, GSK3B, AKAP12, PDK1, EPHB1

Column: 41598_2022_12610_MOESM2_ESM.xlsx-Supplementary_Table_S11-Unnamed_307
Caption: of patients in the BKT cohort are shown in Table 1 and Supplementary Table **S1**  Supplementary Tables
Genes (5): BRCA1, GSTP1, DIPK2A, CD58, PDK2

Column: 41598_2022_12610_MOESM2_ESM.xlsx-Supplementary_Table_S11-Unnamed_308
Caption: of patients in the BKT cohort are shown in Table 1 and Supplementary Table **S1**  Supplementary Tables
Genes (5): CLN8, EEF2K, CD70, STYXL1, STK3

Column: 41598_2022_12610_MOESM2_ESM.xlsx-Supplementary_Table_S11-Unnamed_309
Caption: of patients in the BKT cohort are shown in Table 1 and Supplementary Table **S1**  Supplementary Tables
Genes (5): STK4, PDPK1, ST18, SLC40A1, EPO

Column: 41598_2022_12610_MOESM2_ESM.xlsx-Supplementary_Table_S11-Unnamed_310
Caption: of patients in the BKT cohort are shown in Table 1 and Supplementary Table **S1**  Supplementary Tables
Genes (5): HDAC4, ERBB3, STX4, WWOX, ANXA1

Column: 41598_2022_12610_MOESM2_ESM.xlsx-Supplementary_Table_S11-Unnamed_311
Caption: of patients in the BKT cohort are shown in Table 1 and Supplementary Table **S1**  Supplementary Tables
Genes (5): AKT1, HCK, PF4, TAF9, SPATA2

Column: 41598_2022_12610_MOESM2_ESM.xlsx-Supplementary_Table_S11-Unnamed_312
Caption: of patients in the BKT cohort are shown in Table 1 and Supplementary Table **S1**  Supplementary Tables
Genes (5): TCF7L2, PIK3R1, HCLS1, PSMD6, EYA4

Column: 41598_2022_12610_MOESM2_ESM.xlsx-Supplementary_Table_S11-Unnamed_313
Caption: of patients in the BKT cohort are shown in Table 1 and Supplementary Table **S1**  Supplementary Tables
Genes (5): PLAGL2, HTT, ERCC3, TNFSF15, PRDX2

Column: 41598_2022_12610_MOESM2_ESM.xlsx-Supplementary_Table_S11-Unnamed_314
Caption: of patients in the BKT cohort are shown in Table 1 and Supplementary Table **S1**  Supplementary Tables
Genes (5): TMBIM6, NR1H4, PLAUR, HDAC1, ERCC5

Column: 41598_2022_12610_MOESM2_ESM.xlsx-Supplementary_Table_S11-Unnamed_346
Caption: of patients in the BKT cohort are shown in Table 1 and Supplementary Table **S1**  Supplementary Tables
Genes (5): FHL2, STRADB, ID1, SMAD3, CAAP1

Column: 41598_2022_12610_MOESM2_ESM.xlsx-Supplementary_Table_S11-Unnamed_347
Caption: of patients in the BKT cohort are shown in Table 1 and Supplementary Table **S1**  Supplementary Tables
Genes (5): SRGN, ARRB2, RRAS2, NRBP2, ATAD5

Column: 41598_2022_12610_MOESM2_ESM.xlsx-Supplementary_Table_S11-Unnamed_348
Caption: of patients in the BKT cohort are shown in Table 1 and Supplementary Table **S1**  Supplementary Tables
Genes (5): MAL, IKZF3, RNF34, NANOS3, PRKCA

Column: 41598_2022_12610_MOESM2_ESM.xlsx-Supplementary_Table_S11-Unnamed_349
Caption: of patients in the BKT cohort are shown in Table 1 and Supplementary Table **S1**  Supplementary Tables
Genes (5): ATF5, ELL3, PRAMEF5, MAPT, PRKCD

Column: 41598_2022_12610_MOESM2_ESM.xlsx-Supplementary_Table_S11-Unnamed_350
Caption: of patients in the BKT cohort are shown in Table 1 and Supplementary Table **S1**  Supplementary Tables
Genes (5): SELENOS, BLID, PHLDA1, PRR7, PRAMEF9

Column: 41598_2022_12610_MOESM2_ESM.xlsx-Supplementary_Table_S11-Unnamed_351
Caption: of patients in the BKT cohort are shown in Table 1 and Supplementary Table **S1**  Supplementary Tables
Genes (5): ITM2C, MCF2, ADNP2, PRKDC, PRAMEF10

Column: 41598_2022_12610_MOESM2_ESM.xlsx-Supplementary_Table_S11-Unnamed_352
Caption: of patients in the BKT cohort are shown in Table 1 and Supplementary Table **S1**  Supplementary Tables
Genes (5): MCL1, MAPK7, IFIT3, NLRP1, FZD9

Column: 41598_2022_12610_MOESM2_ESM.xlsx-Supplementary_Table_S11-Unnamed_353
Caption: of patients in the BKT cohort are shown in Table 1 and Supplementary Table **S1**  Supplementary Tables
Genes (5): MEF2C, MAPK8, IGBP1, CASP2, CARD8

Column: 41598_2022_12610_MOESM2_ESM.xlsx-Supplementary_Table_S11-Unnamed_354
Caption: of patients in the BKT cohort are shown in Table 1 and Supplementary Table **S1**  Supplementary Tables
Genes (5): MAPK9, MAP3K5, KIFAP3, BCL2L12, IGF1

Column: 41598_2022_12610_MOESM2_ESM.xlsx-Supplementary_Table_S11-Unnamed_355
Caption: of patients in the BKT cohort are shown in Table 1 and Supplementary Table **S1**  Supplementary Tables
Genes (5): MAP2K5, ASCL1, AMIGO2, NME5, ATF6

Column: 41598_2022_12610_MOESM2_ESM.xlsx-Supplementary_Table_S11-Unnamed_356
Caption: of patients in the BKT cohort are shown in Table 1 and Supplementary Table **S1**  Supplementary Tables
Genes (5): MAP3K9, SIRT2, PRODH, APOE, PLA2G6

Column: 41598_2022_12610_MOESM2_ESM.xlsx-Supplementary_Table_S11-Unnamed_357
Caption: of patients in the BKT cohort are shown in Table 1 and Supplementary Table **S1**  Supplementary Tables
Genes (5): DKK1, IGF1R, SPOP, DIABLO, MAP3K10

Column: 41598_2022_12610_MOESM2_ESM.xlsx-Supplementary_Table_S11-Unnamed_358
Caption: of patients in the BKT cohort are shown in Table 1 and Supplementary Table **S1**  Supplementary Tables
Genes (5): MAP3K11, CCN1, ASAH2, SRPX, TRIM32

Column: 41598_2022_12610_MOESM2_ESM.xlsx-Supplementary_Table_S11-Unnamed_359
Caption: of patients in the BKT cohort are shown in Table 1 and Supplementary Table **S1**  Supplementary Tables
Genes (5): PSEN1, FOXC1, CASP8, MMP3, APOH

Column: 41598_2022_12610_MOESM2_ESM.xlsx-Supplementary_Table_S11-Unnamed_360
Caption: of patients in the BKT cohort are shown in Table 1 and Supplementary Table **S1**  Supplementary Tables
Genes (5): TRAF7, MMP9, FOXE3, IHH, TRIM39

Column: 41598_2022_12610_MOESM2_ESM.xlsx-Supplementary_Table_S11-Unnamed_361
Caption: of patients in the BKT cohort are shown in Table 1 and Supplementary Table **S1**  Supplementary Tables
Genes (5): MNDA, MEIS3, ING5, FAIM2, FAS

Column: 41598_2022_12610_MOESM2_ESM.xlsx-Supplementary_Table_S11-Unnamed_362
Caption: of patients in the BKT cohort are shown in Table 1 and Supplementary Table **S1**  Supplementary Tables
Genes (5): KDM1A, MSX1, IKBKB, COA8, MFF

Column: 41598_2022_12610_MOESM2_ESM.xlsx-Supplementary_Table_S11-Unnamed_363
Caption: of patients in the BKT cohort are shown in Table 1 and Supplementary Table **S1**  Supplementary Tables
Genes (5): FOXC2, MSX2, IL1A, NCK2, ACKR3

Column: 41598_2022_12610_MOESM2_ESM.xlsx-Supplementary_Table_S11-Unnamed_364
Caption: of patients in the BKT cohort are shown in Table 1 and Supplementary Table **S1**  Supplementary Tables
Genes (5): PAK5, MT3, IL1B, SYVN1, SETX

Column: 41598_2022_12610_MOESM2_ESM.xlsx-Supplementary_Table_S11-Unnamed_365
Caption: of patients in the BKT cohort are shown in Table 1 and Supplementary Table **S1**  Supplementary Tables
Genes (5): FBH1, IL2, RRP1B, PSMD10, MT-CO2

Column: 41598_2022_12610_MOESM2_ESM.xlsx-Supplementary_Table_S11-Unnamed_366
Caption: of patients in the BKT cohort are shown in Table 1 and Supplementary Table **S1**  Supplementary Tables
Genes (5): YBX3, BAD, FOXO1, FASLG, MYB

Column: 41598_2022_12610_MOESM2_ESM.xlsx-Supplementary_Table_S11-Unnamed_367
Caption: of patients in the BKT cohort are shown in Table 1 and Supplementary Table **S1**  Supplementary Tables
Genes (5): ITPRIP, PTEN, IL2RB, MYBL2, ERC1

Column: 41598_2022_12610_MOESM2_ESM.xlsx-Supplementary_Table_S11-Unnamed_368
Caption: of patients in the BKT cohort are shown in Table 1 and Supplementary Table **S1**  Supplementary Tables
Genes (5): SCRT2, IL4, TRIM35, PTGIS, MYC

Column: 41598_2022_12610_MOESM2_ESM.xlsx-Supplementary_Table_S11-Unnamed_369
Caption: of patients in the BKT cohort are shown in Table 1 and Supplementary Table **S1**  Supplementary Tables
Genes (5): FOXO3, IL6, PTH, MADD, GADD45B

Column: 41598_2022_12610_MOESM2_ESM.xlsx-Supplementary_Table_S11-Unnamed_370
Caption: of patients in the BKT cohort are shown in Table 1 and Supplementary Table **S1**  Supplementary Tables
Genes (5): PTGS2, IL6ST, CDK19, CAV1, ATF3

Column: 41598_2022_12610_MOESM2_ESM.xlsx-Supplementary_Table_S11-Unnamed_371
Caption: of patients in the BKT cohort are shown in Table 1 and Supplementary Table **S1**  Supplementary Tables
Genes (5): PRKRA, ATF4, IL7, SARM1, BIRC6

Column: 41598_2022_12610_MOESM2_ESM.xlsx-Supplementary_Table_S11-Unnamed_372
Caption: of patients in the BKT cohort are shown in Table 1 and Supplementary Table **S1**  Supplementary Tables
Genes (5): TP63, NCK1, IL7R, WDR35, AKR1B1
